Gene lists read by software from the paper's tables and supplementary files (Rummagene). Names were converted to human gene symbols, whatever the organism studied; row order is not kept.

Genes (37): CCNB1 BIRC5 HIP1R HLA-DOA TPD52 CCR6 CCDC191 ITM2C AQP3 E2F5 AK5 STMN1 BACH2 APCDD1 MS4A1 RRAS2 AGPAT5 NCAPG PDCD1 PASK PRSS33 FCRLA SCAMP5 STAP1 CDKN1C CENPF AP3M2 BCL7A SEMA4C SPIB JAKMIP1 NIBAN3 EHMT2 CEP55 NR1D2 MYC CD96
Column: v1.xml-Table_3-Gene_symbol

Paper: PMC3589812
